Gene lists read by software from the paper's tables and supplementary files (Rummagene). Names were converted to human gene symbols, whatever the organism studied; row order is not kept.

Genes (564): SPAG8 RPL8 RPL18A STYXL1 C2CD5 MYCBP PPP2R1A ARPC5 IFIT2 ROPN1L SNU13 GSN AKAP14 CROCC2 IFT20 PDIA3 ANXA7 DNAJB6 CCDC146 RPS16 RPS25 DSG3 RPL13 SCIN SLC25A11 DKC1 STUB1 KRT17 DCK CATIP FHAD1 NIPSNAP2 PACRG EPB41L5 DZIP1L SLC25A6 DYNC1H1 PRKACB DNAJB13 PDCD6IP YWHAQ WARS2 TFAM PGAM5 MACROH2A1 POF1B AHNAK TUBA4A TRA2A HSPA5 SPTB ODAD3 CFAP91 PCBP1 MYOM1 ALDH1A1 KIAA1217 HSPA9 FASTKD4 KRT5 EPB41 CAPZB HNRNPD CFAP206 PPP1R36 CBY1 HP1BP3 ISG15 RGS22 ACAD8 DSG2 HSPA2 FARSA DNAH3 KIF13A PRPF40A DNAI7 ANK3 ARPC5L RPSA TGM1 IFT80 ANXA2 ARMC3 MMAA H1-1 EPB41L4B DNAH17 KIAA0753 CTNNB1 DNAI3 CFAP61 SFTPA1 CYFIP1 CFAP52 RPL21 S100A10 SUPT16H ACTN1 ETFA PSMC6 LONP1 AP2A1 PRDX2 DRC10 FLOT2 AK7 RPS28 LRRC71 ACTB DYNLL1 CCDC40 DNAH1 SRSF7 CTNNA1 TSGA10 HSD17B8 MX1 CORO1B PPP1CB CFAP210 CFAP221 HSP90B1 SPA17 LCA5L ARPC1A DNAH7 ENKUR GIPC1 ACTN2 CFAP77 OGDH CAPZA2 UBXN11 VWA8 SPTBN2 PKM RPS18 BCKDK CYB5D1 RPLP0 LACTB PKP1 RPS11 SAMD15 PRKAR2A KRT78 CCT8 RPS5 MAK CIMIP4 MDH1B CFAP20 DYNLT4 TUBB3 RPL22 RSPH9 SRSF6 TG TPM1 NAP1L1 LMO7 MLF1 CCDC15 RSPH10B DLST SLC25A3 H2AZ1 CFAP74 CCDC180 RSPH1 RPS6 PNN STAT1 KRT14 NIPSNAP1 GRK2 CFAP65 CALM2 CTNND1 BTF3 TOM1 FLOT1 SPACA9 SQOR RPS12 PDIA6 HMGB1 EFCAB6 HADHA TUBB DRC7 SPTAN1 PKP4 ACTN4 CAPS CFAP263 DNAH12 DBT DDX3X CFAP69 PLD4 CLTC DNAH9 AKIP1 ACTR3 TUFM IFT74 ENAH CCDC170 DNAI2 RPS8 DBN1 CFAP70 CFAP251 TMOD1 ANXA11 ZFP2 EEF1A2 CFAP161 RUVBL2 TUBB4B CFAP43 DYDC2 DNAI1 RPL10 NPAS2 IQCK RPS14 GCDH SAXO6 BPIFB1 POC5 DNAH10 DRC11 MYL9 PCBP2 MX2 ACTR2 DRC2 RPL7 LSP1 CFAP276 DYNLRB2 TEKT4 TUBG1 HNRNPM IDH3B H1-10 DDX3Y PC PPIL6 KIF9 HSPD1 ESYT1 PLEKHA7 AQP5 CFAP73 CETN2 MACROH2A2 IMMT STPG1 CEP70 IFT52 PDHX TXNIP MYO1B TUBA1B EPB41L3 SAXO4 LMNB1 CIMAP1B LMNA SPTBN1 PPL KRT19 EFTUD2 SPAG6 PSMD14 HNRNPK ATP5ME HNRNPH1 SAP18 SLC25A5 KIAA1549 MDH1 DNAH11 MYO1F NACA KRT15 RPL6 RPL11 EVPL ANKEF1 NME7 IDH3A ATP2B1 TUBB2B ALPL DDX5 YWHAZ UTRN POC1A GNAI2 LRRC34 H2AC6 EFHC2 CPNE1 YWHAE RP1 DCTN2 CFAP99 CHCHD3 ALDH3B1 C11orf16 SPEF2 SRSF3 ATP5F1B NT5E TEKT3 DNAH6 EFHC1 MORN3 HSPA4 SCRIB EEF1A1 H1-0 CFAP126 GNAI1 YWHAG H1-2 PLEC HSD17B13 RSPH4A LGALS9 SPAG17 ANXA1 HSP90AB1 DCDC2B RPL10A ADGB CDH26 RPS13 AARS2 CORO1A MRPS23 CCDC57 RPL7A DNAL1 PKP2 RPL26 VASP RPS24 ARPC4 DRC1 CFAP45 DDX31 SAXO2 TJP1 LRRC45 EFCAB10 CFAP58 CDH1 LMNB2 IQGAP1 NPHP4 RPL18 SUB1 IRAK1BP1 MYO1E LRRC23 TAX1BP3 ECHDC1 LIMA1 PRDX3 DSP DBNL DNAH5 ACADSB EIF4A2 NME9 CAPZA1 TARS2 LCA5 KRT23 NOP58 KRT18 SNAP23 VIM SPATA18 DNAL4 PYCR2 MYO6 CBR4 CFAP141 SPTA1 CFAP95 FECH DHRS7B DNAH2 CIMIP2B S100A16 MLF2 MTPAP ARPC3 FCGBP HBB ABCC3 CIMAP3 RPS17 SRSF2 TLN1 ENO4 AQP4 PDHB DECR1 FASN KRT8 NSF ANKRD42 ADD1 RSPH3 CEP135 RPL37A MORN5 SNTN IFT88 RIBC2 HK1 ELOC MPO ACTBL2 S100A14 ANXA8L1 GATD3 PIERCE2 KRT13 CCDC13 MYH10 GNAZ DYNLT2B DNAI4 CEP290 RPS7 CFAP97 KRT6A CFAP157 DNALI1 PRKACA TRAP1 CDKAL1 ARPC2 NHERF1 CLCA1 NME5 ODAD1 RBM8A RSPH14 ADD2 SRSF1 CLXN ALDH18A1 EFHB CFAP100 MYO1C SPATA6L DRC4 RPGRIP1L DRC9 ARPC1B MRPL41 KIAA2012 CORO2A AK9 IFT81 CCDC39 CPT1A EIF4A3 ITIH1 FGA MICU2 EZR CFAP144 MYH9 RPS4X AK8 VCP MNS1 BANF1 PFN1 DRC3 PRDX4 KRT4 RPL28 MYH11 STOM RPL4 CIMIP6 TRA2B KRT7 MYH14 WDR46 IQUB CFAP57 RPS9 PECR CAMK4 RPL14 ODF2 SUCLA2 MYO5B C1QBP ELANE TUBB6 KRT75 MYCBPAP DUOX1 RPL19 ODAD2 CFAP107 HBE1 BOP1 CRADD IFT38 SPAG16 RPS21 CEP128 ACTA2 ATP1A1 HADHB CROCC FARP2 ATP5F1A FLNA HYOU1 TGFBR2 RMDN3 HSPA1L TTC29 MT-CO2 JCHAIN MYL6 RUVBL1 ODAD4 HSP90AA1 SEC14L3 HSPA8 RPL3 RPS19 IMP3 SMC1B EPPK1 UGT2A3 RIIAD1 RETN MVP RPS3 LASP1 PDLIM5 RACK1 CKAP4 CFAP54 TUBB1 FARP1
Column: NIHMS1749474-supplement-1.xlsx-doublet_microtubule-Gene_symbol
Caption: and dissociated their axonemes into DMTs (Figure 1A) prior to analysis by mass spectrometry (**Table S1**)

Genes (545): PHB2 SLC1A5 SCAMP4 HNRNPH1 ALPL HBB UTRN GNAI3 AZU1 SMPDL3B KRT7 TMBIM1 CPNE3 ITGB1 HSPA5 ATP6V0A1 MYCBP THBD RGS19 EPB41 SCCPDH MDH2 CLIC6 CLDN3 CALM2 ATP2B1 SUB1 MTCH2 AQP5 VWA7 DRC7 RDX ANXA7 SNAP23 RHBG KIAA1217 TRA2B MYO1B SLC2A3 MYO6 PLPP1 ATP5PO CD44 TSPAN15 RPS2 TPM1 HSPA1L AK1 LRRC59 PLEC ENPP3 IGL MX1 SPTBN2 DDX31 EPB41L1 PRDX6 FUS NHERF1 GP2 COX4I1 NPTN SERPINB1 ANXA11 MSLN FLNA CDCP1 ATP5F1B LTF RPS9 KRT5 ATP8B1 EEF1A2 PRDX1 PLPP2 NDUFS3 HSD17B13 SLC30A1 ROPN1L CORO1A RPL26 MGST3 CFAP61 MPEG1 TUBB3 EFR3A AK8 S100A16 CD58 ATP6V0A4 PLGRKT CPNE1 NDUFB9 ATP5F1C ACTB RP2 CFAP157 ALDH3B1 RPL22 MX2 FCER1G DDOST ARPC3 YWHAE AQP4 CCDC69 ANXA4 ATP1B1 DDX3X TJP1 NCSTN LYPD2 TGM1 PPIB ACOT13 RPL35A BASP1 RSPH1 PHB1 FN1 DSP SSR4 SAXO2 MLF1 SLC44A4 CDH26 RAB1B KRT13 IQGAP1 ATP11A RPS18 DNALI1 HADHB ATP2A2 TEKT2 RP1 TAGLN2 ATP1A1 LASP1 CIMIP2B RPL36 SCRIB CDC42 NECTIN1 ODAD2 RPS26 EEF1A1 SEC62 DNAH5 FARP1 CFAP161 CELSR1 SLC25A5 SNAP29 FGB CD9 SRSF6 CD53 GNAI1 RPL7A EFHC2 MYH11 COX5A VAMP5 POF1B SLC25A4 SPEF1 ARMC3 RPS10 PTPRZ1 CLDN7 IMMT PLXNB2 ITGB4 AQP1 MGST1 SLC25A12 BST1 FTH1 CD14 ODAD3 RPS6KA2 RPS8 CFAP52 DRC1 DYSF VAMP2 C3 FGG ICAM1 VDAC1 HP1BP3 PKP4 VCP CAMK4 PRDX2 DNAI1 TMC4 CKAP4 SPTAN1 ABCC3 RAP1A TPPP3 UBC DNAH1 UGT2A1 DCK CAV1 RPL24 SLC6A14 ACTN4 C9 CLDN4 RPL10 WASF2 NME7 SLC25A1 TJP2 IFT56 TACSTD2 SSBP1 H2AZ1 DNAH2 CLDN1 KRT8 MPO DNAH11 CTNND1 MYH14 SNTN ANK3 ARF6 ODAD1 EZR STAT1 CTNNB1 RPN2 MYOF IQGAP3 MS4A3 TSGA10 VANGL1 TCIRG1 ANXA2 ITGA6 UGT2A3 MUC16 DNAH6 HSD17B12 SLC25A6 DYNLT4 VCAM1 SFTPA1 PTRH2 LGALS9 EPCAM CROCC2 IFITM1 KRT18 EPB41L3 CD48 TEKT4 DHRS7B ANXA1 RALB TUBB2B RPS3A CFAP45 AK7 TUBB6 SPATA18 LSR HSPA4 CANX SLC5A1 PDCD6IP MUC5B PRDX4 ATP6AP2 CPNE5 FCGBP DDX5 PKP3 HNRNPA2B1 H1-10 HADH GSN PI4KA PIGR EEF2 RPS6 PLSCR2 MCU ARPC5L CD177 S100A9 PTGFRN BSG ARID1A ZNF512 AQP3 DBNL CLCA1 RPL23 TUBB1 RSPH14 MYO1E DNAH9 ANXA8L1 S100A11 CMTM6 FGA ATP2B4 HBE1 MYH10 RPS14 SYPL1 RPL28 UPK1B PKM C11orf16 FARP2 MUC1 DDX3Y UPK3BL1 CCDC170 SPTB DNAH12 H2BC11 DRC11 S100A14 NME5 MT-CO2 DNAH8 CFAP57 AP1B1 H1-2 RPS4X PDLIM1 CD151 CYBB RPS24 CNN2 DNAJC5 RHBDL2 RSPH4A STOML2 FXYD3 AFDN SLC44A1 IL1RAP MCEMP1 ARMC10 ACTN1 CYFIP2 CAPNS1 RPS16 C4A CORO1B SPA17 TFRC SLC16A11 SLC5A5 NME2 SLC25A13 IDH2 TEKT1 NDUFA9 ABCB6 NME3 DNAJB6 FAU CTNNA1 RPL14 MYL6 ADD1 STOML3 HSD17B11 MAL2 TMEM14C NDUFV2 EXOG LIMA1 DBT SLC12A2 SLC25A3 TMC5 SQOR THY1 SPAG6 RPS11 AHNAK HCK NT5E EFHC1 ACTBL2 GHITM SLC28A3 MARCKSL1 STOM RPL8 AGR2 AK9 DNAJB13 SLC2A1 KRT17 TUBB HSPA6 DNAI2 CFAP20 ERMP1 VNN2 AP2M1 CD47 CIMIP2C AGPAT1 HSPA8 CYB561 PTPRC RPN1 CFAP126 RPS29 ISG15 SAMM50 NDUFB3 CAPN5 SNRPD1 PLP2 GZMB SEPTIN2 SPACA9 PLSCR3 UQCRC1 GNAI2 RACK1 RPLP0 STX7 CASK ACTC1 RPL34 ANXA5 GJB2 RPS19 RIBC2 CD81 NDUFA6 MSN ITGA3 PGLYRP1 ATP6AP1 SLC26A2 FLNC EPHX1 CPT1B LRRC18 STX4 CFAP43 ATP5ME ABCC1 PACRG PSME1 TRPV4 PSMA4 KRT78 RPS7 RPL18 CCDC40 TEKT3 HSPA9 TBC1D10A NDUFB10 ERBIN CYBRD1 PRG3 ALCAM OAS1 GLIPR2 VDAC2 AHNAK2 ADAM10 GZMA NPAS2 SPTBN1 CLTC HLA-C ATP5F1A SLC12A7 MYH9 SLC25A31 KRT19 RPL11 RPL18A SLC25A11 GNL3L FTL RPS25 VAMP8 MYO1C ARPC4 NIBAN2 COL1A1 DSG3 CETN2 MYADM AP2B1 TUBA1B MYO1D CTNND2 GZMH RPSA CLDN6 RPS3 GSR DSG2 CDH1 NHSL3 SSR1 ACTA2 SLC9A1 TLN1 RSPH3 TAX1BP3 SRSF2 SRSF3 GNAS DNAH10 KRT15 SLC27A2 CHP1 PLEKHA4 SEMA4B SCAMP2 HNRNPU RSPH9 HADHA PSEN1 ABI1 TUBB4B SLC4A1 DCDC2B LCN2 EGFR PPL PPP1CC ELANE
Column: NIHMS1749474-supplement-1.xlsx-tektin-Gene_symbol; NIHMS1749474-supplement-1.xlsx-tektin_vs_DMT-Gene_symbol
Caption: and dissociated their axonemes into DMTs (Figure 1A) prior to analysis by mass spectrometry (**Table S1**)

Genes (46): ATP5F1A RPL24 SFTPA1 DYNLT4 TUBB4B SNAP23 CIMAP1B TUBB1 RPS26 H1-2 EXOG MPO NT5E TEKT3 UPK3BL1 RPS14 PHB1 CLDN3 SQOR CLDN4 RPL22 ATP1A1 TUBB3 PLP2 LYZ PGLYRP1 RPS6 HSD17B13 STOM EEF1A2 ALPL STOML3 SCAMP2 ANXA1 RPS16 VDAC2 AZU1 CD47 SLC25A5 AQP4 NPAS2 TEKT2 RSPH9 RPS25 NUDCD3 TEKT4
Column: NIHMS1749474-supplement-1.xlsx-tektin_individual_bands-Gene_symbol
Caption: and dissociated their axonemes into DMTs (Figure 1A) prior to analysis by mass spectrometry (**Table S1**)

Paper: PMC8595878
